Source: Rummagene, which extracts columns of genes from supplementary tables. Genes are given as human symbols even where the study used another organism, and not in the table's order.

Genes (232): ELAVL1, ADIPOQ, RUNX1, PITX1, BHLHE40, ARPC1B, CXCR3, TP53, CD28, CITED2, CSF1R, TCL1A, MAFA, TYROBP, SPI1, GLI2, FCGR2A, ALG10, EBF3, VAMP1, EPHA2, DYNLT3, ZNF319, RCC1, TNF, LDB1, SOD1, ELOVL3, TLR4, BMP10, RAC2, TPH1, GNAS, MGAT4C, CCPG1, TBX21, KDM4D, CD5, ALG8, FBXL17, SOX4, ITPR2, IGFBP1, KLF6, AAMP, AIM2, GPR174, RIT1, HERC2, STAT3, USP1, ESRRB, IL18, MYD88, HOXA9, NCOA3, PON1, MERTK, POU5F1, BRIP1, BCL11B, BAG3, IL1A, KDM1A, HDAC3, BMP4, RETNLB, PIK3CG, ID3, NOD2, IL7R, JAK1, KRT80, KEAP1, ZC3H18, IQGAP2, CD209, IFNAR2, INTS13, SKIC2, IL13, TLR2, PNISR, ZIC1, IL27, SCAF8, MAPT, STAT1, ZFP36L2, NFKB1, MAVS, PTPRJ, RGN, PTGS2, CLCN5, CREBBP, ARHGAP21, MOGS, IL4, SLC15A4, EBI3, IL15RA, TLN1, CEBPB, IFNAR1, TREM1, BACH1, NAB1, GPR87, ARID1A, IFNG, CSF2, MDK, OSCAR, TREM2, ESR2, APP, AGTRAP, ESR1, EZH2, IL1B, FLCN, EP300, FUT8, TNIP2, CSF1, PTPRE, MAPK3, SLC16A3, TNFSF13B, MAPKAPK2, FGFR2, CD40, GAPDH, HLA-A, LMO2, CDKN1A, NAPA, CTSG, MET, SREBF1, EBF4, ZBTB10, REL, PPP2CA, IL6, CD40LG, TNRC18, STAT5B, MGAT3, IZUMO1R, GPR21, PLCG2, SPIB, SLC9A1, ALG6, NLRP9, PTPRCAP, WNK3, COL18A1, FRK, VHL, MAPK8, HECTD2, NLRP3, NR3C1, GCM1, RELA, SNURF, IL21, CD244, UBR5, STXBP1, RPL18, CSK, MTARC2, IFNA2, EBF1, HRAS, VEGFD, TLR3, FOXO1, TGFB1, PIWIL4, ZBTB16, VDR, GLUL, PTGDS, STXBP2, IL2, MRGPRX3, CHCHD6, PRELP, SLC17A7, ITK, CALCB, IRF2, ALG5, IL10, KRT1, GRN, TPD52, IRF2BP2, EGR4, H2BC21, TNFRSF8, SPIC, RIGI, ZIC3, EIF3J, OSM, CD163, EIF4E, BCL2L1, FOXP3, CAV1, IL15, CAP1, PRKCI, HOOK3, STING1, CLOCK, HRG, FCER2, EGR1, METAP2, IRF8, TMPRSS4, TP73, FGFR3, MGAT5, P2RX1
Column: mmc7.docx-0-Upstream_regulator

Genes (292): PRKCH, SUPT16H, ZBTB7A, RC3H2, NFKBIA, SP2, ACTL6A, SORL1, NUAK2, LETMD1, ING3, PLIN5, CABLES1, TRIM31, FKBPL, LPIN1, STK24, SAR1B, JADE1, KAT2A, PTPN11, PRR11, MLXIPL, AGT, RPL11, HMG20A, RNF34, PDE3B, IGF1R, ARMC10, MMP2, COPS5, CHP1, TXNIP, MFF, BAG1, NCK1, CUL9, ECT2, PIN1, RNF144B, SCML2, TP53INP1, FGF21, LLGL2, ORAI3, CDT1, RFFL, PPARGC1B, RECK, SAT1, IGF1, ZFP42, FOXF2, BRD7, SLC29A1, CXXC1, BIRC5, MEOX2, ID1, NAE1, HJURP, FKBP5, BMP7, RPLP0, PSMD10, PDPK1, SKP2, DHX8, DNASE1L3, FABP2, MACROH2A1, YWHAQ, ACLY, VCP, FOXF1, PYHIN1, TFDP1, ING5, SLCO1C1, CCNC, PMS2, CREB1, ZBTB7C, PLSCR1, NEK10, LAMTOR5, HMGB2, NGFR, TWIST2, MAP2K5, RASSF7, ANLN, MUCL1, CDKN2A, E2F3, SULF1, PLAC1, ADIPOQ, CNR1, CINP, TFAP4, LIN28A, DESI2, LMO4, CDKN1C, CDH13, NASP, H1-2, HASPIN, ZBTB22, SMAD3, E2F4, CAVIN1, GPER1, MGLL, RUNX2, CDK19, FGF7, MBOAT7, HDAC1, FOS, PRKDC, IKBKB, RUNX3, PIERCE1, DMTF1, SPARC, SNW1, TSG101, PMVK, TP63, CALCOCO1, DPY30, XPO7, MDM2, CHEK2, PIAS1, AHNAK, FMO3, MED15, TOPORS, CHRNA4, MITF, TOB1, FKBP1A, COL1A1, MTLN, RPS20, SUB1, DBI, PIM2, MELK, MET, MED1, PSME3, CCDC62, PPP5C, TOB2, ERBB3, CSNK1A1, FERMT2, USP28, ZBTB8A, COPS8, SMARCA5, SLC16A2, POLR2A, PPARD, PPM1D, CCAR2, GADD45G, NEUROD6, PC, RBM38, CTNNBIP1, EPAS1, BCAR1, OLA1, TAF4, TYMS, PER2, HDAC7, IGFBP7, FLOT1, CIDEC, NR4A3, ERBB2, FXYD1, CHCHD5, RNF187, CDK3, MDM4, BANP, CCNT1, ERBB4, MAPK8, VEGFD, ABL1, GTF2I, RRP1B, LDLR, ANXA2, ITGA5, AURKA, RBL1, PDE5A, FGFR4, APBB1, NR1H3, ADCY2, APBB3, SNX9, RALA, UBE2E1, U2AF2, GAS2L3, MEX3A, SENP8, ACVR2B, PTOV1, IFI16, FRMD6, PKM, HGF, OSTN, MYF5, SATB1, SOAT1, TRIM3, PTPRU, PRPF19, KDM4D, PRKAA2, KCNJ12, NACC2, CDK20, PDLIM2, DDX17, PLAC8, MAPK7, TP53, NEK4, AKT1, MICU1, ARHGEF2, ZBTB5, RASSF6, NQO1, PRKCB, RB1CC1, GTPBP4, DNAJB4, PRDM4, JARID2, NUPR1, NUDT16L1, MSTN, ADRA1B, NRG1, PTTG1, ZBTB20, WWTR1, USP42, BCAS2, CAMKK2, HDAC2, NPPC, AHR, SNAI1, TOPBP1, QKI, MMP1, RBBP8, CXXC4, PARP1, ACVR1C, OGT, CNOT3, URGCP, SAR1A, NCOA5, AURKB, PELP1, SREBF2, ZBTB17, POLR2M, GHRL, BARHL2, TP73, TRIM25, CCNI
Column: mmc8.docx-0-Upstream_regulator

Paper: PMC11466594
